Source: Rummagene, which extracts columns of genes from supplementary tables. Genes are given as human symbols even where the study used another organism, and not in the table's order.

Genes (7): C2, C3, C4A, C5, C6, C7, C9
Column: mmc1.pdf-1-CD3-CD19-HLA-DR_CD88-; mmc7.pdf-13-CD3-CD19-HLA-DR_CD88-

Genes (8): C12orf57, C2, C3, C4A, C5, C6, C7, C9
Column: mmc1.pdf-1-C1; mmc7.pdf-13-C1

Genes (753): ACE, ACKR2, ACKR3, ACKR4, ACOX1, ACSL1, ACSL3, ACSL4, ACVR1, ADAR, ADGRE5, ADGRG3, ADORA2A, AGT, AHR, AIF1, AIM2, AKT1, AKT2, AKT3, ALOX12, ALOX15, ALOX5, ALOX5AP, ALPK1, ALPL, ANPEP, AP1G1, AP1M1, AP1S2, APBB1IP, APEX1, APOBEC3G, APOL6, APP, ARRB2, ATF2, ATF4, ATF6, ATG10, ATG12, ATG13, ATG3, ATG4A, ATG7, ATM, ATP6AP2, ATP6V0D1, ATP6V1B2, BATF, BCL2, BCL2L1, BCL3, BCL6, BCR, BDKRB1, BDKRB2, BECN1, BLK, BNIP3, BPI, BST2, C1QBP, C2, C3, C3AR1, C5, C5AR1, CALM1, CAP1, CARD11, CARD16, CASP1, CASP10, CASP3, CASP4, CASP5, CASP8, CBFB, CBL, CBLB, CCL1, CCL11, CCL13, CCL14, CCL15, CCL16, CCL17, CCL18, CCL19, CCL2, CCL20, CCL21, CCL22, CCL23, CCL24, CCL25, CCL26, CCL27, CCL28, CCL5, CCL7, CCL8, CCNC, CCR1, CCR10, CCR2, CCR3, CCR4, CCR5, CCR6, CCR7, CCR8, CCR9, CCRL2, CD14, CD163, CD19, CD1E, CD2, CD209, CD22, CD244, CD247, CD27, CD274, CD276, CD28, CD36, CD38, CD3D, CD3E, CD3G, CD4, CD40, CD40LG, CD44, CD59, CD6, CD68, CD69, CD70, CD79A, CD79B, CD80, CD81, CD84, CD86, CD8A, CD8B, CDH1, CDK4, CEACAM3, CEBPB, CFLAR, CGAS, CHUK, CPA3, CR1, CREBBP, CRK, CRP, CSF1, CSF1R, CSF2, CSF2RA, CSF2RB, CSF3, CSF3R, CTLA4, CTSA, CTSG, CTSL, CTSS, CTSW, CTSZ, CUL1, CX3CL1, CX3CR1, CXCL1, CXCL10, CXCL11, CXCL12, CXCL13, CXCL14, CXCL16, CXCL17, CXCL2, CXCL3, CXCL5, CXCL6, CXCL8, CXCL9, CXCR1, CXCR2, CXCR3, CXCR4, CXCR5, CXCR6, CYSTM1, DDAH2, DDIT3, DDOST, DDX5, DEFA4, DERL1, DHX58, DIABLO, DNAJA2, DNAJC10, DTX3L, DYSF, EBI3, EGLN1, EIF2AK2, EIF2AK3, EIF3F, ELANE, ENTPD1, EOMES, EPHX2, ETS1, EVL, F5, FAS, FASLG, FBXO6, FCAR, FCGR2A, FCGRT, FCRL2, FCRL4, FGR, FOS, FOXO1, FOXP3, FPR1, FPR2, FURIN, FYN, GAB2, GADD45B, GATA3, GBA1, GBP1, GBP2, GBP4, GBP5, GCA, GK, GLA, GLB1, GNLY, GNS, GPX7, GSK3B, GSTM4, GUCY1A1, GUCY1B1, GZMA, GZMB, GZMH, HAMP, HAVCR2, HCK, HCST, HDC, HERC5, HK3, HLA-A, HLA-B, HLA-C, HLA-DMA, HLA-DMB, HLA-DOB, HLA-DPA1, HLA-DPB1, HLA-DQA1, HLA-DQB1, HLA-DRA, HLA-E, HLX, HMGB1, HMOX1, HPGD, HSD11B1, HSP90AA1, HSP90AB1, HSP90B1, ICAM3, ICOS, ICOSLG, IDO1, IFI16, IFI27, IFI35, IFI44, IFI6, IFIH1, IFIT1, IFIT2, IFIT3, IFITM1, IFITM2, IFITM3, IFNA2, IFNA5, IFNA6, IFNA8, IFNAR1, IFNAR2, IFNB1, IFNG, IFNGR2, IFNK, IFNL1, IFNL4, IFNLR1, IFNW1, IGFBP7, IKBKB, IKBKE, IKBKG, IL10, IL10RA, IL10RB, IL11, IL11RA, IL12A, IL12B, IL12RB1, IL12RB2, IL13, IL13RA1, IL13RA2, IL15, IL15RA, IL16, IL17A, IL17B, IL17C, IL17D, IL17F, IL17RA, IL17RB, IL17RC, IL17RD, IL17RE, IL18, IL18BP, IL18R1, IL18RAP, IL19, IL1A, IL1B, IL1R1, IL1R2, IL1RAP, IL1RAPL1, IL1RAPL2, IL1RN, IL2, IL20, IL20RA, IL20RB, IL21, IL21R, IL22, IL22RA1, IL22RA2, IL23A, IL23R, IL24, IL25, IL26, IL27, IL27RA, IL2RA, IL2RB, IL2RG, IL3, IL31, IL31RA, IL32, IL33, IL33R, IL34, IL36A, IL36B, IL36G, IL36R, IL36RN, IL37, IL38, IL3RA, IL4, IL4R, IL5, IL5RA, IL6, IL6R, IL6ST, IL7, IL7R, IL9, IL9R, IRAK1, IRAK3, IRAK4, IRF1, IRF3, IRF4, IRF7, IRF9, ISG15, ITGAE, ITGAL, ITGAM, ITGAX, ITGB2, ITGB7, ITK, ITLN1, ITPR3, JAK1, JAK2, JAK3, JAML, JUN, JUNB, KDM6B, KIR2DL1, KIR2DL3, KLRB1, KLRC1, KLRD1, KLRK1, KPNB1, KRAS, LAG3, LAMP1, LAMP2, LAMP3, LANCL1, LAT, LAT2, LCK, LCN2, LCP1, LCP2, LDHB, LEF1, LGALS3, LIF, LILRA3, LILRA5, LILRA6, LILRB2, LIMK2, LITAF, LRG1, LRRK2, LTA4H, LTB, LTBR, LTC4S, LTF, LYN, MAF, MAFB, MAP1LC3A, MAP2K2, MAP2K3, MAP2K4, MAP2K7, MAP3K1, MAP3K3, MAP3K5, MAP3K7, MAP3K8, MAPK1, MAPK13, MAPK14, MAPK8, MAPK9, MAPKAPK2, MARCKS, MARCO, MAVS, MCL1, MDFIC, MEFV, MGAM, MIF, MKNK1, MLKL, MME, MRC1, MS4A1, MS4A2, MS4A4A, MS4A7, MSRA, MT2A, MTOR, MVP, MX1, MYC, MYD88, NAE1, NAMPT, NCF1, NCF2, NCF4, NCR1, NCR3, NDUFS8, NEO1, NEU1, NFAT5, NFATC1, NFATC2, NFATC3, NFATC4, NFE2L2, NFKB1, NFKB2, NGLY1, NKG7, NLRC4, NLRC5, NLRP1, NLRP3, NOD2, NOS2, NOTCH1, NOX1, NPC2, NRAS, NT5E, NTNG2, OAS1, OAS2, OAS3, OASL, OS9, OSM, P2RX7, PAK1, PANX1, PARP1, PARP9, PDCD1, PDCD1LG2, PDHB, PECAM1, PELI1, PELI2, PFKFB3, PIK3C3, PIK3CA, PIK3CB, PIK3CD, PIK3CG, PIK3R3, PIK3R4, PIK3R5, PIK3R6, PLAT, PLAU, PLAUR, PLCG1, PLCG2, PLEK, PLEKHA1, PLG, PLIN4, PNOC, PPIA, PRCP, PRDM1, PRF1, PRKCA, PRKCD, PRKCQ, PRKCSH, PSAP, PSEN1, PSMB10, PSMB8, PSMB9, PSTPIP1, PTGER2, PTGER4, PTGS2, PTK2B, PTPN4, PTPN6, PTPRC, PXN, PYCARD, RAB31, RAB5C, RAB7A, RAC2, RACK1, RAF1, RASGRP1, RASGRP4, RB1CC1, RBCK1, RBPJ, REL, RELA, RELB, RGMA, RHOG, RIGI, RIPK1, RIPK2, RIPK3, RNASEL, RNF114, RNF135, RNF31, RPS6KA1, RPS6KA3, RPS6KB1, RSAD2, RUNX3, S100A12, SAMHD1, SCARB2, SELE, SELENOS, SELL, SEM1, SERPINA1, SH2D1A, SIGIRR, SIGLEC5, SIRPA, SLC11A1, SLC2A3, SMAD3, SMAD4, SMAD5, SOCS1, SOCS3, SOD1, SOD2, SORT1, SP1, SP100, SPI1, SPIB, SSR1, STAT1, STAT2, STAT3, STAT4, STAT5A, STAT5B, STAT6, STING1, STRAP, STT3B, SUGT1, SYK, TAB1, TAB2, TANK, TAP1, TAP2, TBK1, TBX21, TBXAS1, TCF7, TCIRG1, TCL1A, TCN2, TGFB1, TGFB2, TGFB3, TGFBR2, THBS1, THOP1, TIFA, TIGIT, TIMP2, TLN1, TLR1, TLR2, TLR3, TLR4, TLR5, TLR6, TLR7, TLR8, TLR9, TMEM140, TMPRSS2, TNF, TNFRSF10B, TNFRSF17, TNFRSF18, TNFRSF1A, TNFRSF25, TNFRSF4, TNFRSF9, TNFSF10, TNFSF13B, TNFSF18, TNFSF4, TNFSF9, TOLLIP, TPP1, TRAF2, TRAF3, TRAF6, TRAM1, TRAT1, TRIM21, TRIM22, TRIM25, TRIM33, TRIM5, TRIM56, TRIM6, TXK, TXN, TXNIP, TYK2, TYROBP, UBA52, UBE2L6, UBE2N, ULK1, ULK2, VAMP3, VCAM1, VEGFA, VRK3, VSIR, VWF, WAS, WIPI1, XAF1, XBP1, XCR1, YWHAQ, ZAP70, ZBP1
Column: mmc2.xlsx-Table_S1-Table_S1_NanoString_nCounter_Host_response_Panel_related_to_Figure_3

Genes (70): ACE, AIM2, CARD11, CCL8, CCR4, CD38, CD70, CDH1, CR1, CSF1, CSF2, CSF3, CXCL10, CXCL11, CXCL13, CXCL5, CXCL9, CXCR2, CXCR3, DHX58, EIF2AK2, F5, FCGRT, GBP1, GBP4, HERC5, HLA-DOB, IDO1, IFI27, IFI44, IFI6, IFIT1, IFIT2, IFIT3, IFITM1, IFITM3, IFNG, IL10, IL12RB2, IL1RAPL1, IL23R, IL27, IL36B, IRF4, IRF7, ISG15, LAMP3, LIF, LTA4H, MGAM, MME, MRC1, MS4A7, MX1, NEO1, OAS1, OAS2, OAS3, OASL, RIGI, RSAD2, SELL, SOCS1, TBX21, THBS1, TIMP2, TLR5, TNFSF10, XAF1, ZBP1
Column: mmc3.xlsx-Table_S2-Table_S2_Differentially_expressed_genes_in_progenitor-derived_DC_cocultured_with_activated-_versus_naïve_CD4_T_cell_related_to_Figure_3

Genes (50): BST2, CCL17, CCL19, CD274, CD38, CD40, CD84, CFLAR, CTSS, CUL1, CXCL10, CXCL11, CXCL9, DHX58, EBI3, FAS, GADD45B, GBP1, GBP2, GBP4, GBP5, GZMB, HLA-C, HLA-DOB, IDO1, IFI35, IFNGR2, IL15, IL15RA, IL18BP, IL2RA, IL32, IL6R, IRF1, IRF7, JUNB, LITAF, MT2A, PSMB10, PSMB8, PSMB9, PTK2B, RELB, RIPK2, SOCS3, SOD2, STAT1, TAP1, TXN, UBE2L6
Column: mmc4.xlsx-Table_S3-Table_S3_Genes_of_the_ex_vivo_cDC1_help_signature_Lei_et_al_Nat_Commun_2023_represented_in_the_NanoString_nCounter_panel_relate_to_Figure_3

Genes (228): ACHE, ACTB, ACTG1, ADAM19, ANKLE2, ANTXR2, ANXA6, APOL1, APOL2, ARHGAP22, ATG3, B2M, BASP1, BATF3, BAZ1A, BCL2L14, BIRC3, BLVRA, BMAL2, BST2, CALHM6, CCL17, CCL19, CD200, CD274, CD38, CD40, CD47, CD83, CD84, CD86, CDKN1A, CFLAR, CIMAP1B, CKB, CLPTM1, CNDP2, CNTLN, COA1, CREG1, CTNNB1, CTSS, CUL1, CXCL10, CXCL11, CXCL9, CYB5A, DEPP1, DHX58, DNAJB6, DNAJC15, DST, DUSP1, DUSP22, DYNLT1, EBI3, EHD1, EIF5A, ENTHD1, EPSTI1, ERICH1, ETV7, FAM177A1, FAM241A, FAS, FBXO6, FBXO7, FGD2, FLT3, FNBP1, FSCN1, G3BP2, GADD45B, GBP1, GBP2, GBP4, GBP5, GCC2, GNG5, GRSF1, GSDMD, GZMB, HAPLN3, HLA-B, HLA-C, HLA-DOB, HLA-E, HMSD, ICAM1, ID2, IDO1, IER3, IFI35, IFNGR2, IL15, IL15RA, IL18BP, IL2RA, IL32, IL6R, IRF1, IRF2, IRF7, IRF8, ISG20, JUNB, KIF2A, LACTB, LAMP3, LAP3, LGMN, LITAF, LMNB1, LSP1, MAFF, MAP3K13, MARCKS, MARCKSL1, MGLL, MRPL14, MSRB1, MT2A, MYO1G, N4BP2L1, NAA25, NDE1, NECTIN2, NFKBIA, NMI, NUB1, OPTN, OSBPL9, PABPC1, PARP12, PARP14, PARP9, PCGF5, PITPNA, PLAAT4, PML, PNRC1, POMP, PPA1, PPP1R18, PRRC2C, PRRG4, PSD3, PSMA2, PSMB10, PSMB3, PSMB8, PSMB9, PSME1, PSME2, PTK2B, PTPN1, RAB10, RAB29, RAB8B, RALB, RASSF4, RCN1, RELB, RFTN1, RGS1, RHOF, RIPK2, RNF213, RPA2, RPS27L, RSU1, S100A11, SAMD9L, SAMSN1, SECTM1, SERPINB1, SERPINB6, SERPINB9, SINHCAF, SLC31A2, SMCO4, SMS, SNN, SNX10, SNX11, SOCS1, SOCS3, SOD2, SPHK1, SPPL2A, SRGN, STAT1, STOM, SUB1, SYNPO2, TAGLN2, TAP1, TAP2, TAPBP, THEMIS2, TMSB10, TNFAIP2, TNIP1, TNIP2, TRADD, TRAF1, TRAFD1, TRIP10, TSFM, TSPAN15, TSPAN33, TUBA1C, TUBB2A, TUBB6, TVP23A, TXN, TYMP, UBB, UBD, UBE2E2, UBE2F, UBE2L3, UBE2L6, VAC14, VAMP5, VOPP1, WARS1, ZFP36L1
Column: mmc5.xlsx-Table_S4-Table_S4_Ex_vivo_ex_vivo_cDC1_help_signature_Lei_et_al_Nat_Commun_2023_related_to_Figure_3

Paper: PMC13615486
